Gene lists read by software from the paper's tables and supplementary files (Rummagene). Names were converted to human gene symbols, whatever the organism studied; row order is not kept.

Genes (14): ATM, ATR, BRCA1, BRCA2, BRIP1, CDK12, CHEK2, FANCA, HDAC2, MLH1, MRE11, NBN, PALB2, RAD51C
Column: 41391_2024_Article_924.nxml-Table_3-HRR_Gene_Alteration

Paper: PMC12399417
